Paper: PMC8589026
Source: Rummagene, which extracts columns of genes from supplementary tables. Genes are given as human symbols even where the study used another organism, and not in the table's order.

Column: Table_1.docx-1-Gene
Caption: the feeding experiment. The composition and nutrient levels of the diet are shown in **Supplementary Table 1**  Click here for additional data file
Genes (12): SLC22A15 GRK1 SLC38A11 CHST13 GPR119 ENTPD7 CYP11A1 PRDM14 ECH1 SLC25A24 NR0B2 ACOX1
